Paper: PMC11756408
Source: Rummagene, which extracts columns of genes from supplementary tables. Genes are given as human symbols even where the study used another organism, and not in the table's order.

Column: 41598_2025_86220_MOESM1_ESM.docx-0-KIND1
Genes (9): BIRC5, CCND1, CTNNB1, FERMT1, GAPDH, GLI1, NOTCH1, PTGS2, SMAD2
